Paper: PMC7846819
Source: Rummagene, which extracts columns of genes from supplementary tables. Genes are given as human symbols even where the study used another organism, and not in the table's order.

Column: v1.xml-Table_1-Cofactor
Genes (6): KDM1A SIRT1 PRMT5 DNMT1 MBD2 CHD4
